Paper: PMC10856516
Gene lists read by software from the paper's tables and supplementary files (Rummagene). Names were converted to human gene symbols, whatever the organism studied; row order is not kept.

Column: molecules-29-00553.nxml-Table_1-No
Genes (10): ATP5PF F10 F11 F12 F2 F3 F5 F7 F8 F9
